Paper: PMC8175749
Source: Rummagene, which extracts columns of genes from supplementary tables. Genes are given as human symbols even where the study used another organism, and not in the table's order.

Column: 41598_2021_90911_MOESM4_ESM.docx-0-Present; 41598_2021_90911_MOESM4_ESM.docx-1-Present
Caption: The modified Rankin scale (mRS)**1**  Supplementary Tables
Genes (6): BAG6 C6orf47 CLIC1 GPANK1 MSH5 PRB3
